Gene lists read by software from the paper's tables and supplementary files (Rummagene). Names were converted to human gene symbols, whatever the organism studied; row order is not kept.

Genes (8): LPCAT1, SLC25A20, PRKAB1, PLA2G4A, PTGER3, ALOX5, ALOX5AP, MLYCD
Column: v1.xml-Table_3-Gene

Paper: PMC3966996
